Gene lists read by software from the paper's tables and supplementary files (Rummagene). Names were converted to human gene symbols, whatever the organism studied; row order is not kept.

Genes (34): AGO2, ARHGAP1, ARID5B, BANK1, BCL11B, BLK, CKMT1A, COL11A1, CRIP3, E2F7, FRMD5, GRK6, GRM5, H2BC15, HYPK, LARGE2, MAGI1, MFHAS1, MON2, MSRA, MYO3B, PHF21A, PTPN13, RCOR1, RERE, RGS17, SERINC4, SHISA9, SLC22A7, SORCS3, TGM4, UBAC2, XKR6, ZNF318
Column: 40291_2022_Article_578.nxml--Gene_or_predicted
Caption: of genetic intervention and treatment, making the efforts embarking on these studies extremely important [3**1**]  Significant genes in gene-based and genome-wide association studiesGenome-wide association studies significant lociCOL11A1, RNPC3MYO3BTGM4MAGI1LINC02016BANK1PTPN13F12/GRK6CCND3, TAF8, GLTSCR1L, C6orf226, CNPY3, GNMT, PEX6, MEA1, KLHDC3, RRP36, CUL9, DNPH1, TTBK1, SLC22A7, CRIP3, ZNF318, ABCC10, DLK2, LRRC73, POLR1C, YIPF3, POLH, MRPS18A,SLC29A1ZNF318ERI1, TNKS, MSRAXKR6ARID5BSORCS3MON2, C12orf61, PPM1H, TMEM5E2F7UBAC2RCOR1Significant genes in gene-based association analysesRERECOL11A1GRK6HIST1H2BNSLC22A7CRIP3RGS17MFHAS1MSRAAF131215.5C8orf12BLKAGO2GYLTL1BPHF21AARHGAP1GRM5MON2C12orf61BCL11BCKMT1ASERINC4HYPKFRMD5SHISA9

Paper: PMC8942952
